Paper: PMC12464518
Gene lists read by software from the paper's tables and supplementary files (Rummagene). Names were converted to human gene symbols, whatever the organism studied; row order is not kept.

Column: etm-30-06-12974.nxml-Table_IV-Host_gene
Genes (7): GDI2 ARHGEF28 PHC3 PPP4R1 PTPRA MGAT5 RSF1
